Paper: PMC4452445
Gene lists read by software from the paper's tables and supplementary files (Rummagene). Names were converted to human gene symbols, whatever the organism studied; row order is not kept.

Column: v1.xml-Table_3-Gene
Genes (10): AXL, DNAJC15, DSC2, GSTM1, HLTF, IMPACT, KCNK4, RAF1, TES, TUSC3
